Source: Rummagene, which extracts columns of genes from supplementary tables. Genes are given as human symbols even where the study used another organism, and not in the table's order.

Genes (38): FGA C8A HMGCR LSS AHSG DHCR24 PPIA F12 SERPINA1 F5 APOA5 IFNL1 HP C6 FDPS IFI6 CPT1A C3 F11 CCL5 VTN A2M YWHAZ MX1 HPRT1 PLG B2M FGB CES1 IFI27 DHCR7 MYC C5 IFNB1 HMGCS1 SREBF2 OAS1 APOA1
Column: Table_1.xlsx-Table_S1-Table_S1_List_of_RT-qPCR_primers
Caption: Click here for additional data file

Genes (437): PLCG2 LRFN1 RNF213 SLC12A8 PLAUR SPRTN SPOCD1 CD22 CD274 EGR3 STX11 STAT2 EGR1 SCML2 USP18 AGPAT4 ATF5 PINX1 ETV7 MED20 DES AP3M2 KLF4 ISM1 PLAU BATF GLIPR1 CD44 IL12A BIK GPR3 RAB23 CSDC2 POLR3H H1-2 IFNL1 IFIT3 BATF2 HLA-B IFI6 GRAMD1C E2F2 MAT2A FGF2 SAMD5 TAGLN HEY2 BTK UBD UTP3 HSH2D ANGPT2 PLA2G4C RRAD CXCL11 SIPA1L2 ASF1A NAP1L5 ISG15 PLEKHO1 SYNE1 PARP10 UBE2D1 TMEM92 ARHGAP42 FYN PSORS1C1 MMD2 H1-6 PRKCE C6orf15 NT5DC4 METRNL FAM241B CMPK2 TAP2 CHORDC1 GCH1 TANGO6 TRANK1 HDAC9 MFSD12 RIGI TIPIN SOCS2 NECAP1 ZNF783 SGMS2 TDG CYP3A5 PIK3R3 ESPNL ARAP2 E2F7 ZNF860 CHST10 CCL5 ITPRIP STEAP1 NKX3-1 CLCF1 OAS3 IFNB1 TEFM OR1F1 ANKRD33B GBP1 SPIN3 EID2 KLHDC7B MOSPD1 DDX52 PPP1R15A EGR2 STRIP2 TBX2 ORC5 GLCCI1 MATN1 WDR4 UBE2L6 GOLT1A RTL9 SESN2 SAMHD1 CHEK2 ULBP3 TRIM25 GBP4 SP110 CDKN2C CWC15 HERC5 ZNFX1 TUSC3 PHF20L1 AMPD3 AKR1B10 TFPI2 GMFB SALL1 MXD1 KBTBD8 CYLD AXL GNAI1 STARD8 KIAA1217 KRT17 PRMT6 EIF2AK2 CHAC2 PODXL MRAS STAMBPL1 MAP2 SCN3A PDCD1 ARL14 HAS3 CXCL10 S100A11 JAZF1 PDLIM7 TRIM21 HERC6 TRIM14 TUBA1A ZNF772 PDCL3 HLA-DOB VMA12 SLC15A3 ARHGEF4 SLFN5 GULP1 INTS12 ZNF600 ANXA3 FAS ALOXE3 LY6E PTGER4 CFAP54 AQP7 SLC48A1 BIRC3 ANKRD33 TOMM34 GDAP1 RGS20 NPTX1 FAM111B IRF1 TMCC2 CRYAB MAPK8IP2 TBPL1 RIPPLY3 ZBED5 IFIT1 PNP HIP1R BLZF1 GBP5 HPF1 RGS9 HTATIP2 SHLD3 KRTAP3-1 OGFRL1 SOX4 TYMP SH2D5 HDX DDX28 LTA RANBP6 GTF2H2 FAM24B TCHP LRRN3 SAMD9 GPRIN1 OASL DLL4 THEMIS2 C21orf91 ZNF544 SP8 CYP3A4 TTPAL TICAM1 GINS3 INAVA FBXO6 IL6R PHF11 S100A4 HIC1 CSGALNACT2 KLHL33 AQP3 MCHR1 PLEKHG1 ZNF708 EIF5A2 APBB1 IFI27 TAP1 CMTR1 OAS1 ZNF442 DHX58 BTN2A2 KCNN1 IFITM1 OR2I1 TIGD1 GAREM2 PHF23 ZDHHC23 PDRG1 TIMM23B JAK2 ORC6 SURF2 SAA4 ZNF697 PLEKHA4 BEX1 PLAAT4 IFIT5 PPP1R18 UBE2E2 ESAM CHIC2 TXNDC9 NEXN DNMBP NOS3 PMP22 COMMD8 TEP1 PSMB8 MRPL58 RTP4 POLR3C CCND3 NMI RSAD2 C3orf52 APOBEC3B CNN1 PSME3 P2RX5 ASB4 POLR3G IFIT2 NCOA7 ZNF480 PABIR2 PNO1 DHRS2 LCP1 RHEBL1 LRFN4 TNFSF10 SHFL TRIM36 PRKAG2 ZNF776 UTP15 EGR4 DTX3L RPS6KL1 CALHM5 NEURL3 RND1 CMTR2 EPSTI1 TAC3 SFMBT1 CASP3 HELZ2 H2BC21 ZNF267 NLRC5 SP100 DDX60L ABRACL MX1 CDKN2B REC8 ZNF430 HRK BCAR3 ZBTB32 PNPT1 CASP8 HOXD10 CIMAP1B CASP7 TTC5 MMP3 L3MBTL3 ALPK3 CD79A MPHOSPH6 PRSS23 ISG20 DAGLA IRF9 PML FST ELK3 VANGL2 FOSL1 ELAC1 DDX60 BCL7A TMOD1 TRIM5 PARP14 LTO1 IFITM3 KRTAP1-5 ADAR COL5A3 IFIH1 TRIM22 CTPS1 FAM43A SLC49A4 EXOG GEM LETM2 SP140 TCTA OTUD1 KYNU COQ3 H2AC6 ZNF280A PLSCR1 BCL2A1 SHISA5 PSME2 SETD7 CH25H TRPC4 IFI44L ZFP41 PMAIP1 SRGAP1 IL15RA ADCY7 ALKBH8 RAET1L RPL26L1 EOGT XAF1 PSEN2 PSTPIP2 NCOA3 ITGA2 APOL6 CYP24A1 RASD1 NCF2 RGCC ATP4A DNAJB5 RCL1 IGFN1 FOXC1 CEP85L MX2 MICAL2 STAT1 ZC3HAV1 PLD6 NKD2 STX1A POLQ PARP12 OAS2 ERVK3-1 AP1S3 PTGR1 NBN NABP1 ARMCX5 GDNF IFI44 ZEB2 PARP9
Column: Table_1.xlsx-Table_S2-Unnamed_1
Caption: Click here for additional data file

Genes (686): PFKL PRR33 SIAE ADM ANKRD37 GPR157 SLC35B2 INHBE MEP1A PTTG1IP PCDH1 PTPRF S100A14 GPLD1 ENO1 DPYSL2 CETP CSRP2 LDLR PGK1 C3 RPS3A PLEKHA2 CDT1 SLC50A1 CETN2 SSC4D TNFRSF19 UPK1A DDOST ELP1 PRAP1 C16orf89 TFR2 GUSB SERPINA5 AMBP TNNC1 PSD2 SMYD2 P4HB VCAN GSN CASKIN1 NPNT SQLE NYNRIN PTAFR GATM CDH5 DPCD YIPF2 ATP10A GPAA1 PLTP BRWD3 CDH16 SLC29A4 ACSS2 MUC5B LAMC3 POLR1D ITM2C SLC25A23 RAB17 BSG SORBS2 HSPG2 H6PD SOAT2 CPD CMBL SLC5A9 EHD2 SRPX2 SHROOM4 C8B SLC39A5 PLA2G3 PLSCR4 FGGY TCTN1 MASP1 ARSA RNASE4 UGGT1 TMEM97 PLEKHB1 TGFBI COL4A2 ADAMTS6 NDRG1 HDAC6 ABCB7 APOA1 SLC25A6 TMED3 SMIM24 HIF3A RPL8 QPRT LSP1 ENTREP3 LTBP2 FDFT1 VIL1 MVK NAALADL1 LOXL2 ANGPTL6 PPARA MAOA SLC1A7 INHBB SLCO4C1 SLC25A1 MSMO1 RPS5 CALU GLB1 CTSV PRCP BOK RPL7A SC5D ALDH3B1 GALNT2 ANGPTL4 SCNN1D JPH2 DNAJC4 MELTF KAZALD1 P3H3 LTA4H ARSL TMCC1 FBLN1 SERPINA4 COL6A1 FGFR4 QPCTL CTSH NSDHL SERPINB6 L1CAM PRR11 ITIH1 GANAB COL26A1 FADS2 PHGDH IDI1 PKLR GPI TNNT3 SERPINA6 PDLIM2 PIGZ RPS4X ACSL3 TMEM214 PNPLA3 CCDC33 COL9A2 POLR3D KDELR2 SERPINA7 PDIA4 TRPT1 NKD1 PCOLCE HILPDA GPC3 NAALAD2 ERG28 DNASE1L1 CRLF1 PIPOX EBP MFGE8 TRIM2 GLUD2 LMAN1 TMPRSS6 SRGAP3 EMILIN1 SUSD1 CPS1 HYAL3 C1S DDIT4 RPS3 SNX5 KANK4 PROC CFI HMGCR ROBO4 CENPI PNPLA7 APCDD1 LOX PBXIP1 MAN1B1 GAL3ST1 CPQ NOD2 PABPC1 LSS SEMA3B ITGB2 AJUBA RTN4R EEF2 SDK1 IL1R2 TUBB2B PLP1 UCP2 EPO TAFA5 ACACA TESK2 SERPINB1 SND1 NOTUM PPP1R3C HMGCS1 SMIM3 HAUS4 PLAT IDH2 SLC27A1 NOTCH3 MMP11 TM7SF2 ANGPTL8 HAAO SLC22A17 C7 AHSG UGGT2 OS9 LEAP2 CA14 SMAP1 PTGDR2 EIF4B DMGDH BHLHE40 P4HA2 RPS2 NT5DC1 ECH1 EBI3 ALDOA TNS1 SORL1 CCDC183 CLCN6 SLC39A4 MICB SERPIND1 HRC EFEMP2 BNIP3L APOA5 C6 LAMA5 RPS10-NUDT3 LIPA IGFBP4 EEF1B2 HK2 NBAS IGLON5 SDC3 SEZ6L2 CLDN19 NEU1 SAPCD2 ORAI3 VTN NSMF PCSK6 TBC1D8B TMEM37 ALDH4A1 ERGIC1 MVD HSD17B7 RNF223 ETHE1 SHMT2 PROS1 FRAS1 LDHA RPLP0 CADM1 MATN3 LDHD HSD17B12 TMED9 PYCR1 ABCA2 INPP5J FUCA1 TBX15 ADRA2C ISM2 IGF2 OSTC SERPINA11 SOBP ABCB4 AGPAT2 RPL4 ZNF395 ADAMTSL4 RPS14 PGC EFCAB12 SPIRE2 SCD TKFC ACLY PCSK5 DHCR7 TMEM170B TNFRSF25 FLRT3 TMT1A VLDLR KREMEN1 DPH5 QSOX1 TTYH1 SLC31A1 SUN2 PRDM16 AASS PIGT GRN TKT PLOD1 SERPINA1 GRAMD1A GAA CIDEC WFDC2 PRSS8 TTYH3 RAB20 C8A NUCB1 PDIA5 HPD HNRNPA1L3 HSP90B1 A2M PLD3 CYP51A1 CDH1 PLPPR1 TFRC MT1X CYP39A1 CGNL1 DNM2 SCARB1 ENTPD8 ALKBH7 EIF3F SPARC HCN3 FASN AK7 ARHGAP45 DPEP1 FARP1 TMEM145 FDPS VKORC1 DNAH1 ARLN TXNDC5 SLC6A8 SLCO4A1 GMDS ADSS1 RPN2 LOXL4 IGBP1 EGLN3 ELOVL6 NAP1L1 MT1F CHST6 SYT8 CDCA7L APOH DNHD1 RPS23 PCYOX1L MEIS3 SLAMF9 TMEM198 COL16A1 TRIM29 RGS10 TMC8 RPSA SLC2A14 ASGR1 CRABP2 FAM114A1 MAN2B1 SELENON MAN2B2 AGT FADS1 RPL3 DCDC2 VEGFA SEC14L6 ERMP1 CRTAP CA9 FAM162A ACSS3 NCMAP ANXA2 TMEM52 ERO1A SRARP MPP2 KDELR3 COL9A3 HTRA1 PABPC3 SUSD2 MSLN HYAL1 RABAC1 ABRAXAS1 SLC29A2 TMPRSS9 ADGRG3 SERPINC1 WDR54 ELOVL5 MMAB CHST15 APOA4 TTC39B CYB5R3 BPIFB6 INHA IL21R HDLBP PFKFB3 BIRC7 LHPP SREBF2 TMEM141 OXA1L TMEM134 IGSF1 MTTP ERN2 AMN SLC2A3 MXRA7 LIMS2 VPS51 TBX10 CKAP4 RPL23A HEXA PLCD1 RASSF4 CLIC3 CHADL APOE EEF1A1 PDIA6 CHPF SUMF1 CYP4F2 HSD17B8 SUSD3 TMEM121 ENPP3 HPN APOC3 PLOD2 SEC14L5 STARD4 SIT1 SERPINF1 FKBP10 TFF1 EGFL7 ASGR2 TRAPPC6A TMEM45B SLC16A3 NID1 GAPDH NFATC4 NPTXR PERM1 SUMF2 RIMKLA SLC28A1 ITGB4 PTP4A3 ESPN ERGIC3 HEPACAM NAGLU PAM AGXT PNCK SLC39A11 GALK1 PEG3 ABCC11 GLRX ALDOC LRP1 WNK2 CAMK4 POFUT4 ATP6AP1 SOX8 TAGLN2 SLC1A2 FKBP9 CCNI IPO5 F10 COL1A1 DLK1 FIBCD1 FETUB DHCR24 ACAT2 GNAL FXYD1 AGR2 FN1 SCTR GLG1 GPR20 TF ZNF22 TFF3 CPVL CCNG1 FGF17 STC2 PTCH1 P3H1 APLP1 CBX2 ANPEP UNC93A LOXL3 RORC CRYBG2 CES3 UBE4B SORCS2 AHCY BCAM RPL27A AP1M2 IGSF8 HPX FREM1 PON3 TMEM59L PHKA2 RPS11 FABP1 PDGFB HYOU1 LAMB2 GCAT P2RY8 CHST9 SLC16A13 KIZ LCN15 ITIH5 DIPK1C EIF2S3 F2 ALPK2 MZT2B P4HA1 GRK3 F7 PLCXD1 PFKFB4 PAQR8 LRRC23 RELN CAPN12 KLC4 CTSA MAGED1 RNASET2 PRODH2 SLC23A1 COL4A5 FAIM2 SLC51A BPIFB2 C8orf58 SORT1 HNRNPA1L2 SLC2A10 MFNG LMCD1 CLU RAB42 ALDH2 TMEM45A PDE3A PGM1 CACNA2D4 SPAG4 HR STRA6 IL13RA1 PPFIA4 BGN ALDH1L2 RPS9 ABCA7 CPB2 SMIM1 IGSF3 NACA2 SPMIP5 COX4I2 LAMB1 ASMTL SCPEP1 EPB41L2 KDELR1 PIF1 DYM LDLRAD1 MYO10 P2RX7 TPI1 ITIH2 NEDD9 RACK1 PPL ZNF362 IGDCC3 ADGRD1 PDE2A PRSS56 LIM2 RPL22 CHST13 SLC2A1 CD4 COL4A6 RPS21 FCGRT IL17B ENO2 MMP2 TOMM20 GCNT1 EIF3L FBLN7 OBSL1 CERCAM
Column: Table_1.xlsx-Table_S3-Unnamed_1
Caption: Click here for additional data file

Genes (61): RSAD2 PSMB8 HELZ2 IFI44 GBP4 ANGPT2 DDX60 TAP1 PML REC8 ZNFX1 CXCL10 LY6E SHISA5 ISG15 DHX58 IFIH1 IFIT2 IFITM3 NLRC5 IFI27 EIF2AK2 TRIM14 XAF1 PARP10 DTX3L CMPK2 RIGI SHLD3 PARP12 RTP4 SAA4 AMPD3 RNF213 PSME2 NMI IRF9 STAT1 TRIM25 TNFSF10 OAS3 OAS2 USP18 PARP9 PMAIP1 IFIT1 TRIM5 PARP14 HERC6 STAT2 IFIT3 ISG20 GBP5 CCL5 PNP CMTR1 TRIM21 SP100 ARHGEF4 UBE2L6 ZC3HAV1
Column: Table_1.xlsx-Table_S8-Table_S8_Genes_upregulated_in_both_HepG2_cells_and_PMH_infected_with_L_monocytogenes_for_72h
Caption: Click here for additional data file

Genes (47): LAMA5 APOA1 ADH5 CLSTN3 GPC3 MATN3 EEF2 THBS4 TKT AHSG MEP1A CFB SERPINA1 C2 SLC25A6 SERPINF2 ACLY MRS2 RACK1 APOB RELN ITIH2 AMBP QSOX1 PYGL ALDOC A1BG THRB APOH PTPRF CFHR1 FDPS APOC3 FLNB NID1 EEF1A1 FABP1 FBLN1 SERPINF1 FAS AFP FN1 FGL1 PEBP1 APOE KNG1 PCSK9
Column: Table_1.xlsx-Table_S12-Unnamed_1
Caption: Click here for additional data file

Genes (87): FASN PTPRF QPRT MST1 APOB COL6A1 RACK1 PLG HP EEF2 SERPIND1 AHSG SERPINA4 AFP KNG1 RBP4 FDPS CFHR1 MVD SERPINB1 AKR1C1 GLO1 SERPINC1 GPC3 C4B CLU CFH AGT AMBP F5 SERPINF2 NID1 FBLN1 CFB ARG1 THBS4 TGFBI SERPINA1 SERPINA11 APOC3 HMGCS1 SERPING1 F12 ACLY FABP1 GC APOE CFI SERPINF1 FN1 ALB PEBP1 PYGL APOH MATN3 TKT A1BG LAMA5 VTN PCSK9 TF EEF1A1 A2M RELN QSOX1 ITIH2 C4A C5 MEP1A PGD CP ALDOC C3 C2 FGB GLUL CLSTN3 ACAT2 F2 ADH5 GSN FGL1 IDH1 FLNB APOA1 BKGD SERPINA5
Column: Table_1.xlsx-Table_S12-Unnamed_2; Table_1.xlsx-Table_S12-Unnamed_9
Caption: Click here for additional data file

Genes (42): APOA1 FGB SERPINC1 GC SERPINF1 FN1 C2 TF AGT SERPINA1 A2M C4B SERPIND1 RBP4 VTN HP SERPINA4 APOH AHSG CP CLU SERPINA11 SERPINA5 ALB CFB ITIH2 SERPINF2 C3 KNG1 C5 F12 FGL1 PLG APOE AMBP CFI F2 F5 CFH SERPING1 C4A CFHR1
Column: fcimb-11-761945.nxml--Gene_symbol
Caption: respectively ( Supplementary Table S12 ), of which more than half were APPs ( **Table 2**)  Long-term Listeria infection decreases the abundance of APP in the secretome of HepG2 and Huh7 hepatocytesC3C5C4AC4BCFBVTNSERPING1C2CFHCFHR1CLUCFIFN1A2MPLGSERPINA1KNG1APOHSERPINF1SERPINF2SERPINC1SERPINA5SERPIND1SERPINA4SERPINA11F12F2F5FGBTFALBAPOA1AMBPGCITIH2AGTAPOEAHSGRBP4HPCPFGL1

Paper: PMC8631403
